Paper: PMC11534007
Gene lists read by software from the paper's tables and supplementary files (Rummagene). Names were converted to human gene symbols, whatever the organism studied; row order is not kept.

Column: jp4c05237_si_001.pdf-2-S17
Genes (13): FAU, HTR1E, RPS18, RPS19, RPS20, RPS21, RPS23, RPS24, RPS25, RPS26, RPS27, RPS28, RPS29
